Paper: PMC6906799
Source: Rummagene, which extracts columns of genes from supplementary tables. Genes are given as human symbols even where the study used another organism, and not in the table's order.

Column: MI2019-6431957.nxml--Gene
Caption: dehydrogenase (GAPDH) was assessed by real-time qPCR using the TaqMan® Gene Expression Assays (see **Table 1**)  TaqMan® Gene Expression AssaysGAPDHIL-1βIL-6iNOSRBM3SOCS3TNF-α
Genes (5): GAPDH IL1B IL6 RBM3 SOCS3
